Paper: PMC3766266 (part 86 of 105)
Gene lists read by software from the paper's tables and supplementary files (Rummagene). Names were converted to human gene symbols, whatever the organism studied; row order is not kept.

Column: 1476-4598-12-70-S6.xlsx-c2_all_v3_1_symbols_7ARACNE_FAe-Unnamed_379
Genes (234): ABHD14B, ABHD8, ADGRF5, ADH1C, ADK, ADRB2, AHDC1, ALCAM, ALDH5A1, AMPD2, ANKRD34A, ANXA1, AP1AR, ARF1, ARHGAP17, ARPC1B, ASF1A, ATG3, ATP6V1E1, ATP7A, BAP1, BICD2, BNC1, C14orf180, C2orf68, CA10, CA7, CACNA1A, CASP8, CASTOR1, CCAR1, CCKAR, CCL22, CCNT2, CD48, CDC50A, CEP85, CKS2, CNTNAP5, COL4A6, COPS6, CPD, CSGALNACT1, CSRP1, CTSD, CTSG, CXXC4, CYB5R4, DAPK2, DCBLD2, DEXI, DNAAF1, DOCK4, DPYS, DYNLT1, E2F5, EBF3, EFCAB11, EFHD1, EIF2B4, ELOVL6, ENAH, ERCC8, EXOC3, FABP5, FAM110B, FBLN2, FBXO38, FRZB, FUS, FYB1, GAL, GDF15, GEN1, GLA, GPR153, GRK5, GRP, H2AB3, H2BC12, H4C3, HCAR2, HENMT1, HM13, HMGB2, HOXC9, HSPB8, HSPB9, HTR1A, HYAL2, IFRD2, IFT57, IFTAP, IGF1, IGFBP3, IL20RA, ILKAP, INPP4A, IRF5, JAG2, KATNB1, KCNC1, KIAA2013, KLHL7, KRT18, KRT34, KRT81, KRTAP19-2, LCK, LMAN1, LMBRD1, LZTS1, MAGEA10, MAP2K2, MAP3K7, MATN2, MCM7, MED13L, MED17, MEX3A, MFAP1, MGRN1, MRPL19, MRPS30, MRTFB, MT1X, MTARC1, MYLK, NDUFB6, NFIA, NFKBIZ, NME1-NME2, NMRAL1, NOP58, NOS3, NPAS2, NR1D1, NUDT4, OR2L2, P3H3, PABIR2, PBK, PDE8B, PDP1, PFDN6, PFKFB3, PGRMC1, PIK3CB, PKM, POSTN, PPBP, PPFIBP2, PPIG, PPP1R11, PPP2R1B, PRMT1, PRR13, PRRX2, PSMA5, PSMB10, PTGIS, PURA, RAB11A, RAB11B, RALGPS1, RARA, RBM33, RBM39, RIPK4, RIT1, RNASEH2C, RNF157, RNF207, RPS13, RRS1, RSBN1L, RTP4, RWDD1, SCD, SCUBE2, SEMA3C, SENP2, SERTAD4, SETD6, SFXN1, SIGLEC10, SKP2, SLC15A4, SLC1A1, SLC25A22, SLC26A4, SLC38A10, SLC44A1, SLF1, SMAGP, SMARCA2, SMC1A, SMC3, SNTB2, SNX18, SPIB, SRP9, SRPK2, STAT1, STK10, STK16, SVIP, SYNJ1, TAAR8, TARDBP, TFPT, TGFB3, TGS1, TIAL1, TMCC2, TMED10, TP53INP2, TPRKB, TRIM5, TSLP, UBXN6, VTI1B, WDR33, WTAP, ZC3H15, ZCWPW2, ZFPL1, ZFPM1, ZFR, ZNF184, ZNF219, ZNF233, ZNF263, ZPR1

Column: 1476-4598-12-70-S6.xlsx-c2_all_v3_1_symbols_7ARACNE_FAe-Unnamed_380
Genes (233): ABCC1, ABL2, ABT1, ACAD8, ADAMTS20, AGAP1, AKR1B15, ALDH3B2, ALDH5A1, AP1S1, APBA3, ARAP2, ARHGAP12, ARPC1A, ARSJ, ASPA, ATF4, ATF6B, ATP6AP2, ATRX, BCL9, BCLAF3, C6orf132, CALCR, CALML4, CAMK2N1, CAMK2N2, CAMK4, CAPN6, CBLB, CCDC102A, CD44, CD59, CD99, CDK7, CDKN1C, CENPK, CHD4, CLTC, CNOT4, CNTNAP4, COL15A1, COL4A5, COLGALT1, CPQ, CREB5, CREBRF, CSDE1, CSRP1, CTSA, CTSH, CYP4F2, DAPP1, DCAF13, DCP2, DDX3Y, DNAJC6, DR1, E2F1, ECH1, EIF4EBP2, ELF2, ELK3, ERICH3, ETF1, EWSR1, FABP4, FAM53B, FEM1B, FLRT3, FOSL2, FOXQ1, FUBP1, GADD45A, GGCT, GIMAP5, GJA1, GMDS, GNA12, GNA14, GOLGB1, GPR19, GRAMD2B, GRPR, GSN, GSTZ1, GULP1, HAAO, HADHB, HIBCH, HIF1AN, HMGA2, HSBP1, HSD3B2, IGFBP3, IL1RAP, IL20RA, ILF3, INTS6, ITGA6, ITPR1, JHY, KCNMB3, KDM4B, KHSRP, KIF2A, KLF6, KLKB1, KPNA4, KRIT1, KRT23, LEFTY2, MALL, MARCHF6, MAZ, MBOAT7, MED26, MICA, MIS12, MPHOSPH10, MRC2, MRPL35, MSH3, MYCBP2, MYOG, NACC2, NCAN, NDC1, NDUFA1, NFAT5, NOSIP, OGT, OR6B1, OR6C65, OR8D4, PAK4, PATJ, PECAM1, PHOSPHO2, PIGW, PIK3R1, PLA2G6, PLCG1, PLEKHB2, POLR2A, PPIC, PPM1G, PRDX4, PRKCQ, PRR15, PRRT1, PTPRK, PTPRQ, PYCR1, RAB6B, RAD51AP1, RBBP4, RBCK1, RFC2, RHBDF1, RHOF, RPA1, RPL18, RPL29, RPN1, RPS26, RPS27A, RPS3, RPS6KA1, RPS6KA3, RPUSD3, RTKN, S100A9, SCP2, SEC11C, SELENOV, SETD2, SIRT5, SLC16A6, SLC39A3, SLC39A8, SLC5A6, SOX10, SPRYD3, SPSB3, SPTBN4, SPTLC2, SQLE, SS18, ST13, ST6GALNAC4, STIM1, STOML2, SYBU, SYNJ2, TAF1D, TAS1R3, TBC1D1, TENM4, TET2, TIA1, TIMM50, TK1, TM9SF3, TP53INP1, TRAT1, TREM1, TREX1, TRIM8, TRIO, TSPAN8, TTYH1, TUBB4B, TUBGCP6, UBE2Z, UPP1, USP49, VEGFA, VIPR1, VPREB1, WBP2, WLS, WNK2, WNT11, XDH, XPNPEP1, XYLT1, ZBED4, ZFAND5, ZNF251, ZNF280C, ZNF695, ZNF787

Column: 1476-4598-12-70-S6.xlsx-c2_all_v3_1_symbols_7ARACNE_FAe-Unnamed_381
Genes (232): A2M, ABHD11, ABTB3, ACSF3, ADAM33, ADCY3, ADH1B, AIF1L, AIRIM, AK1, ANAPC16, ANKRD28, APOH, AQP10, AQP3, ARL4C, ARL6IP5, ASPH, ATF3, ATOH7, ATP6V1D, ATPAF1, BAK1, BIK, BTG3, CARNMT1, CCDC68, CCNG2, CCNI, CD248, CD37, CDC14A, CDS2, CERS4, CFAP91, CHI3L1, CILP, COQ10B, CRLS1, CRMP1, CS, CSNK1E, CSNK1G2, CX3CL1, CXXC5, DDR1, DHRS7, DIAPH2, DKC1, DNA2, DPY19L4, DRG1, DSG3, DSPP, DTX4, EBF3, ECHS1, EGR2, EIF2S2, ELOVL5, EPHA1, ERCC1, ERMP1, ERP29, ESF1, EXOC4, FAM229B, FGF9, FUNDC1, FUT4, G6PD, GARIN5B, GCNT1, GEMIN6, GLG1, GPNMB, GPR132, H2BC12L, HELZ2, HIGD1A, HJURP, HMGB3, HMGN1, HNRNPA3, HNRNPAB, HNRNPK, HNRNPM, HRH1, HSD17B11, HTR7, IFITM2, IGSF10, IL6ST, INSL4, IPO7, ISG20L2, ITGA6, ITGA9, ITGB2, ITGB4, ITIH4, ITPKC, KCNAB1, KCNH7, KIAA0040, KIF3C, KLF1, KLF12, KLF7, KRT6A, LAG3, LFNG, LHFPL6, LPGAT1, LRRC17, LRRC20, MARCO, MARK3, MATN2, MBNL1, MBP, MDFIC, MDH2, MDM2, MED27, MGAT2, MKNK2, MOV10, MRPL50, MRTFA, MTUS1, MTX2, NACA, NBN, NDUFB10, NELL2, NHLH2, NID1, NIPBL, NODAL, NPC1, NUP42, NUSAP1, OR10P1, OR2A7, OR5F1, PAFAH1B2, PAK5, PAPSS2, PCDH18, PDE4C, PDRG1, PECAM1, PFDN5, PHGDH, PIK3R3, PJA2, PLD6, PLIN2, PNN, PON3, PPA1, PPARD, PPM1B, PPP1R14C, PRMT2, PRRC2C, PRRG4, PSMF1, PTPRC, QRFPR, RAB38, RANBP1, RANBP3, RAP1GAP, RBPMS, RFC2, RGL2, RHOA, RHOBTB1, RLN1, RPL19, RPL22L1, RPL27A, S1PR1, SDHB, SELENOS, SEPTIN8, SET, SGPP2, SHCBP1, SHROOM4, SIVA1, SLC19A3, SLC22A15, SLC2A10, SOX17, SPINK14, SPPL3, SS18L2, SSTR2, ST8SIA3, STAT1, SUCLA2, TBC1D22A, TBC1D31, TENT5A, TGS1, THBD, TIMM17A, TMEM151B, TMEM41A, TNKS2, TRIM34, TRIM68, TTYH3, TUG1, UBE2H, UBE2QL1, UQCRFS1, UTP23, UXS1, VCAM1, WDR12, WDR76, YIPF5, YWHAQ, ZBTB5, ZDHHC5, ZNF140, ZNF451, ZNF827

Column: 1476-4598-12-70-S6.xlsx-c2_all_v3_1_symbols_7ARACNE_FAe-Unnamed_382
Genes (233): ACKR1, ACY3, ADAM22, ADI1, ADRB2, AGFG1, AHI1, AMN, AMOTL2, ANAPC4, ANKRD6, ANXA1, ANXA7, AQP1, AREG, ARF4, ARHGAP10, ARPC2, ARSJ, ATP6V0E1, ATXN10, AZIN1, BAALC, BEND3, BIN1, BIRC6, BUB3, C1orf50, CAPG, CCDC116, CCDC14, CCM2L, CCNC, CD68, CD9, CDC42SE2, CDK12, CDKN2D, CFL2, CLIP3, CLN8, CNTN2, COL23A1, COQ5, CPEB4, CPNE7, CREG1, CROT, CRTC1, CSPP1, CSTF3, CXCL1, DDAH2, DEPP1, DHRS7, DHX15, DIS3, DLAT, DMTF1, DNA2, DSN1, DYSF, EIF2S2, EIF3A, EMILIN1, ENO1, ENSA, EPB41L2, EPC2, ESPNL, EZH2, FADS2, FCHSD2, FKBP5, FZD7, GABARAPL1, GABPA, GALNT3, GATD3, GDF15, GGNBP2, GLRA3, GNA14, GNE, GOT2, GPRC5A, GRN, HADHA, HEMK1, HIVEP3, HMGA2, HNMT, HNRNPM, HOXA6, HPGD, HSPA5, IER5L, IP6K2, IPO7, IQGAP3, IQSEC2, KDM5C, KIF24, KIF5A, KRT85, LAPTM4B, LAYN, LCP2, LGMN, LMF1, LMO7, LRRTM1, MCFD2, MCM3, MED7, MFN2, MN1, MPC2, MRPS14, MTARC1, MYLK, MYO5A, N4BP2, NBL1, NCAM2, NDUFAF4, NDUFB5, NFATC3, NIPAL4, NKPD1, NR2F1, NRGN, NTHL1, NUCB2, OFD1, OR5AP2, OR6C4, OSMR, OTOF, OXSR1, PALB2, PARP4, PDE4B, PDP1, PHF20, PIGP, PISD, PLCXD1, PLOD2, PLOD3, PLXNB2, POMT1, PPIE, PPIL1, PPIL3, PPP1CC, PROK1, PROKR2, PSMA7, PTK2, PTK6, PTPRC, PUM1, RAB2A, RAD23A, RAD51B, REXO4, RIF1, RNF168, ROMO1, RORA, RPL36, RPL37, RPS26, RUVBL1, SAMHD1, SCN4A, SELENOP, SERPINB12, SET, SETBP1, SH3RF3, SIAE, SIT1, SLC27A2, SLC35A2, SLC38A12, SLC39A4, SLC9A6, SLCO3A1, SLFN11, SMCP, SNX11, SNX13, SOCS3, STAG1, STARD5, STOML1, STOML2, STRN, SUOX, SYCE2, SYK, TADA2A, TFAP2C, THBS1, TIMP1, TMED2, TMEM176B, TMT1B, TNFRSF13B, TOX4, TRAF3, TRAK2, TRAM1, TRIM39, TSPAN18, TWF2, UBP1, UHRF1, USP1, USP9X, VAMP5, VCF2, WAPL, WBP1L, YIPF2, ZDHHC6, ZFP91, ZNF148, ZNF285, ZNF780B, ZYG11B

Column: 1476-4598-12-70-S6.xlsx-c2_all_v3_1_symbols_7ARACNE_FAe-Unnamed_383
Genes (232): ACKR5, ACLY, ACP2, ACTN1, ADAM10, ADGRB2, ADRB2, AFAP1L1, AFG2A, AHDC1, AHR, AKAP1, AKAP12, ALMS1, ANKFY1, AOAH, AR, ARL6IP6, ARNT2, ARPC4, ASH2L, ATG2B, ATP6V1A, ATP6V1E2, BCAR3, BCAT1, BPHL, BRWD1, BSCL2, C5orf22, C5orf34, CABLES1, CALB1, CAV1, CCAR1, CCDC148, CCDC82, CCK, CD276, CD2AP, CD302, CDKN1A, CLCF1, CNTNAP4, COIL, COL11A2, CSF1R, CTCF, CTXN3, CYRIB, DCAF10, DDAH2, DDX39B, DHFR, DLX4, ECM1, EFNA5, EIF2AK3, ELF5, ENAH, ENG, ENTREP1, EPC1, ETV6, FAH, FAM78A, FBP1, FBXO32, FCSK, FGFBP1, FHL2, FHL3, FOS, FOXE1, FOXK2, FUT9, G3BP1, GALNT6, GATB, GDA, GDF10, GHITM, GIGYF2, GLS2, GNAS, GNS, GREB1, GRWD1, GTPBP1, GTPBP10, GUCA2B, H2AJ, H3C1, H3C2, HCRT, IGF2R, IGFBP4, IL16, IL1RAP, KIF20B, KIF23, KIF5B, KLF12, KLHL20, KLK12, KRT36, LRP1, LYSMD2, MAN2C1, MAP3K14, MCF2L, MCHR2, MED1, MEX3B, MGMT, MKRN1, MLH1, MNAT1, MOB1A, MOB3B, MRPL40, MRPL49, MRS2, MT4, MTCH2, MTM1, N4BP1, NAA20, NAGS, NAPSA, NCAPH, NELL2, NEURL1, NFIX, NIPSNAP2, NR3C1, NR4A3, OAT, OGDHL, OPN3, OR52L1, OR6C2, OSGIN2, PA2G4, PALS1, PAPSS2, PDGFC, PDGFD, PDLIM1, PGM1, PHB2, PHGDH, PHTF1, PIAS3, PLAT, PLEC, PLEKHA2, PLG, PLIN1, PLS3, PMPCA, POLG2, PPIH, PPP3CB, PROCR, PRR29, PSMC3IP, PUS7, PYCR1, RBM48, RBP4, REEP1, RELA, RER1, ROCK2, RPL11, RPL35, RRM1, RTP4, SBNO2, SDC1, SECTM1, SERPINB2, SERPINB5, SFR1, SH3BGRL, SLC17A9, SLC25A46, SLC26A2, SLC27A3, SMARCA4, SNRPE, SOS1, SPPL2B, SRD5A3, SRPRA, SRSF1, SRSF3, SSNA1, STN1, STX12, SWSAP1, SYTL2, TAF12, TBL1XR1, TFPI2, TFRC, THAP4, THPO, TIMM44, TINF2, TMC4, TMEM191B, TMEM201, TMEM248, TMEM59L, TMPRSS3, TNFAIP8, TNFRSF10D, TNFRSF19, TPCN2, TPI1, TRIB1, UACA, UGGT2, ULBP2, UNC50, URGCP, VAMP4, VCPKMT, WHRN, ZMYM2

Column: 1476-4598-12-70-S6.xlsx-c2_all_v3_1_symbols_7ARACNE_FAe-Unnamed_384
Genes (229): ACAT1, ACTL6B, ADAT1, ADCY1, ADH1B, AFAP1, AFF4, AKR1C1, ARAF, ARAP2, ARHGEF25, ARMCX1, ARPC3, ATG12, ATOSA, ATP2B2, ATP5IF1, ATP7A, B3GNT5, BACE1, BCOR, BEX4, BORCS5, BUD13, CAB39, CAGE1, CALD1, CASR, CAVIN3, CCDC102A, CD24, CD302, CENPI, CFAP91, CHUK, CIRBP, CNGA1, CNPY2, COL5A1, COL8A1, CREG2, CRY2, CSPG4, CTHRC1, CUEDC1, CUTA, CXCR6, CYP17A1, CYP26C1, DCLRE1C, DDHD1, DESI1, DESI2, DHCR7, DLGAP5, DMTF1, DPM2, DPP3, DYNC1LI1, DYNLL1, EEF1E1, EGR1, EIF4A1, ELAVL1, ENTPD7, EPHA7, ERBB2, ERLIN1, EVI2A, FAM111A, FAM241B, FAM3C, FBLN1, FBXO16, FCER2, FLCN, FSTL1, G3BP1, GAB1, GDF15, GIT2, GLYR1, GOSR2, GPLD1, GPR183, GRK6, GSPT1, HCRTR1, HES6, HK2, HLF, HMGA2, HNRNPA0, HNRNPL, HOXA1, IDI1, IGFALS, IGSF3, IL18, ING4, IPO5, ISCU, ITGA6, JAGN1, JUNB, KCTD2, KHDC1L, KIAA1217, KIR2DL1, KLF2, KLHL3, KMT2C, KPNA3, KRT7, LAMB3, LAMTOR5, LAPTM5, LHFPL6, LMAN2, LRMDA, LRRC15, LRRC59, LTBP2, MAB21L2, MASP1, MED20, MEF2A, MEST, MIF, MIS18A, MLLT3, MLPH, MRPL13, MRPS23, MRS2, MTDH, MTF2, MTM1, MYH11, MYO1B, NAA25, NAT1, NBN, NCBP1, NDUFS3, NIFK, NKG7, NOP16, NUP153, OR7E24, PARP1, PDCD4, PEX7, PIGX, PLCXD1, PLPP6, POLR1A, PPM1F, PRR11, PSMB4, RAB3GAP2, RASSF5, RB1, REEP5, RFFL, RHEB, RICTOR, RND3, RNF187, ROBO4, RPIA, RPL38, RPP25, RPSA, RTN3, RTP3, RXFP4, SAMHD1, SARAF, SART3, SEPTIN9, SETX, SGPP2, SH3GLB2, SHOC2, SIAH1, SKA2, SKIC3, SLAIN2, SLC35F3, SLC7A7, SLCO4A1, SPP1, SPTBN2, SRXN1, ST13, STK17A, STOX2, SULT2B1, SYDE2, TAF9B, TAMALIN, TAPBP, TAS2R46, TBL1XR1, TECPR2, TFAM, TGFBR3, TIMP1, TIRAP, TLR10, TNFAIP3, TNFAIP8, TRAF3IP2, TRERF1, TTC12, TTC7A, TUFM, TUT1, UBE2G1, ULK4, USP14, VOPP1, WFDC1, ZFP42, ZNF175, ZNF396, ZNF506, ZNF839

Column: 1476-4598-12-70-S6.xlsx-c2_all_v3_1_symbols_7ARACNE_FAe-Unnamed_385
Genes (229): AASDHPPT, ABHD11, ACTG2, ADRM1, AK4, AKAP12, AKR1C1, ALDOC, AMBP, ANKRD1, ARCN1, ARG2, ARHGAP1, ARHGAP25, ARPP19, ATF7IP, BCAT1, BCL2L11, C11orf71, C1QBP, CACNA1I, CARD8, CCDC144A, CCN2, CCND3, CCR1, CD164, CD36, CDC23, CDC25A, CDC42, CHAF1B, CHRNB1, COLQ, COXFA4L2, CREBRF, CRYBA4, CRYM, CSRNP1, CTDSP2, CTSC, DCTN1, DENND3, DERL1, DOCK4, DOCK9, ECHDC1, EIF1AX, EIF2AK3, EIF3J, EMP1, EVI2B, EZH2, FBXW10, FEM1A, FGF5, FLI1, FNIP2, FOXM1, FRMD4B, FTO, FUT6, GINS2, GLIPR1L1, GNB1L, GOLT1B, GOT1, GPR12, GPR161, GPRASP1, GTF3C3, H3C8, HCCS, HCFC2, HCRTR2, HIPK1, HLX, HMG20A, HMGXB3, HNRNPH3, HOXD3, HS2ST1, HSPA4L, IGSF21, IGSF6, IL1B, IL6, ILRUN, INTS13, IQGAP1, ITGAV, ITPKA, KANK1, KATNBL1, KIR2DL2, KISS1R, KRT13, LARS1, LHFPL6, LIF, LIMK2, LMO4, LMOD1, LTB4R, LYSMD3, MAD2L2, MAP2K3, MAP3K2, MARCKS, MBP, MDFIC, MEIS1, MEST, MIA2, MINAR1, MLKL, MME, MND1, MPDU1, MRPL42, MX2, MYDGF, MYEF2, MYH14, MYH9, NDUFS8, NEU2, NFIB, NFKBIZ, NLRP8, NUP155, NWD1, OGFRL1, OR2G6, OR52B6, OTUD4, PARN, PDLIM1, PECAM1, PGM2L1, PIEZO1, PITPNB, PITX1, PLBD1, PLD1, PLIN2, PLK3, POLB, POLR2J2, PPFIA1, PPP3CB, PPP5C, PRDX3, PRR18, PSMB7, PTP4A2, PTPRCAP, PTS, PUS7L, RAB3GAP2, RASSF5, RBM47, RFC5, RHBDF2, RHOH, RNF41, RPA1, RPS27L, RPS4X, RRM2, RRP12, RSPO2, SACK1A, SCUBE1, SERPING1, SETD2, SFPQ, SH3BGRL, SHC1, SIAH2, SIPA1, SLBP, SLC26A1, SLC26A3, SLC2A11, SLC2A3, SLC31A1, SLC39A8, SLC44A2, SLC44A5, SLC45A1, SLC7A6, SMIM2, SOCS4, SPA17, SPAG1, SPIN1, SQOR, SRC, SSBP1, ST18, SYT9, TCN2, TGM1, THRAP3, TIGAR, TMEM132E, TMEM135, TMEM158, TMSB15A, TNS1, TOM1, TRAP1, TRPV4, TUBGCP3, UBE2D3, UQCC3, USP34, USP6NL, VPS28, WEE1, XIAP, YWHAQ, ZHX3, ZMYM2, ZNF324B, ZNF524, ZNF593, ZNFX1

Column: 1476-4598-12-70-S6.xlsx-c2_all_v3_1_symbols_7ARACNE_FAe-Unnamed_386
Genes (229): ACAP2, ACAT2, ACO1, ADAM28, ADGRE2, ADGRE3, AK1, AKR1C3, ANAPC16, ANKRD11, AP3S2, ARFGAP1, ARHGAP42, ARHGAP8, ARL1, ATP2A2, ATP8A1, ATRN, ATXN3, AURKB, BCL11B, BHLHA15, BICDL1, BZW2, C18orf32, C1R, CAPN7, CCDC85B, CCDC93, CD2BP2, CDC16, CDH1, CDK14, CEP170, CFB, CFP, CHML, CITED2, COL11A1, COL11A2, COL15A1, COL4A1, COL4A3, CORO1A, CORO2B, COXFA4L2, CUL4B, CXCL1, CYB5B, DCTN1, DDC, DDIT3, DECR2, DENND1A, DKC1, DUSP18, ECE2, ECHDC3, EGFR, ELP2, ENDOG, ENTREP1, ERI3, EVI2B, FAM8A1, FBLN2, FBXL16, FDXR, FTSJ3, FZD10, GAGE7, GCH1, GDE1, GFRA1, GGCT, GOT2, GRHL2, GRK4, GRN, GSR, GTF2H1, GTF2H4, H2AC8, HIVEP2, HNRNPM, HOXA1, HPX, HSD17B4, HSPB6, IDUA, IER5L, IFT57, IFT74, INAFM1, KANK3, KIR2DL3, KLF3, KRT13, LAIR1, LAPTM4B, LARS1, LGALS3BP, LOXL1, LPCAT1, LY6E, MAP4K1, MAP4K4, MCM6, METTL13, MINDY1, MND1, MPHOSPH10, MPZL3, MRI1, MRPL15, MRPL4, MST1R, MX1, MXD4, MYC, MYOF, NAA50, NANP, NAT9, NCOR1, NDUFB7, NFIX, NONO, NPM1, NT5DC2, OR10A2, OR6K3, P4HTM, PAFAH1B1, PAPSS1, PARP9, PAX9, PAXIP1, PDS5A, PGAP6, PHF21A, PHLDB2, PIK3C2G, PIR, PITPNC1, PLCG2, PLEKHG7, PLXNA2, POLR2H, PPP1R3C, PRDX4, PRKRA, PRX, PSMA1, PSMF1, PUF60, RAB23, RARRES1, RBFOX2, RBMX2, REEP1, RELL1, REM2, RNH1, RPS18, RPS19, RPS29, RRP1, SAP30, SEC22A, SEZ6L2, SLC12A7, SLC13A2, SLC25A34, SLC3A2, SLC5A3, SLIRP, SMCR8, SMG6, SMPD1, SMYD2, SNX10, SPINT2, ST6GALNAC6, STEAP1, STIP1, SUCLA2, SUCO, SUMO1, SVIL, TAGLN, TAGLN3, TAOK2, TARBP2, TBX20, THSD1, THUMPD3, TIA1, TLN1, TLR7, TM2D3, TMEM164, TMEM243, TMSB15A, TNC, TNFRSF10B, TOR3A, TPM2, TRIM21, TRIM44, TRIM73, TRPM8, TST, UBE2D4, UBE2N, UPB1, USP47, UTP3, VTN, WDR77, WIPI1, XPOT, YWHAB, ZNF165, ZNF189, ZNF234, ZNF354A, ZNF473, ZNF507

Column: 1476-4598-12-70-S6.xlsx-c2_all_v3_1_symbols_7ARACNE_FAe-Unnamed_387
Genes (224): A1BG, ACOT6, ACP3, ADAMTS4, AK5, ALDH7A1, ALDOB, ALOX12, ARL9, ARMCX6, ASB6, ASL, ATP1B3, ATP6V0D1, ATR, AURKA, B3GAT1, B3GNT4, B4GALT1, BFAR, BMP4, C11orf68, C20orf96, C7orf25, CAPG, CASP8, CCNA2, CDC40, CDC6, CENPM, CHD5, CHRNA6, CKAP4, CLK1, CLMN, COL4A4, COLEC12, COPS8, COX4I1, CSRP2, CTTNBP2, CYP2A6, CYP4B1, DAZAP2, DCBLD1, DCBLD2, DCTN6, DCXR, DEK, DHFR, DOCK4, DTYMK, DVL2, E2F4, E2F7, EBF1, EIF4A1, EIF4B, EIF4E2, EIF4G3, ELK3, ELOVL7, EMC1, EMC8, EPN3, ERRFI1, ESYT3, ETNK1, EXOC1, FAM163A, FAM89A, FARS2, FARSA, FCGRT, FNTA, GALNT12, GATA3, GDF15, GDI1, GJC3, GNA13, GPR132, GPR35, GPR65, GPRC5C, GTF2B, GUSB, HAS2, HBP1, HCLS1, HSPA2, HSPB8, HYCC2, IFT56, IL17RB, IL38, IL4R, IL6ST, KCNK5, KCNMB2, KICS2, KIR2DL4, KLHL20, LEMD3, LIFR, LIMK2, LMO4, LYST, MAP2K3, MARK3, MASTL, METTL27, MRC1, MRPS17, MRPS31, MTUS1, MXRA7, MYL6B, NCOR2, NDUFA2, NID2, NLN, NMT2, NREP, NUDT19, NUMB, NUP62, NUTF2, OR6C2, OR6Y1, OXA1L, PADI2, PARM1, PDCD4, PDE8A, PELO, PHETA2, PHTF2, PLCXD3, PLEK2, PLTP, PLXNB2, PM20D2, POLR1F, POLR2H, PTBP2, PTBP3, PTP4A1, PTPRR, PYCARD, RBMXL1, RBPJ, RCN3, RETNLB, RETREG3, RGS13, RIPK4, RNH1, RPL27, RPL35A, RPL37A, RPRD2, RTCA, SACK1D, SDCCAG8, SERPING1, SGF29, SIGLEC15, SIK3, SIRPA, SKA2, SLC12A1, SLC1A3, SLC25A24, SMARCD1, SNAI2, SNRNP200, SNRNP40, SNRPA1, SNX6, SPATA13, SPG11, SRGAP3, ST13, STIM1, STMN2, SWAP70, SYT6, TAAR6, TAP1, TATDN2, TCIRG1, TGFB1I1, TGFBR3, THBD, THBS1, TIE1, TLR3, TM2D1, TMEM161A, TMEM218, TNFAIP3, TPM1, TRAF1, TTLL1, TUT1, TXNRD1, UPB1, UPP1, UQCRC2, VAMP2, VPREB3, WDR26, WDR77, WEE1, WNT10A, XPA, ZDHHC24, ZFAND4, ZFPM1, ZNF133, ZNF462, ZNF511, ZSCAN18

Column: 1476-4598-12-70-S6.xlsx-c2_all_v3_1_symbols_7ARACNE_FAe-Unnamed_388
Genes (231): ABRACL, ABTB3, ACAP2, ACTN1, ADCY9, ADGRB2, AIFM1, AKAP12, ANGEL1, AQR, ARAF, ARID5B, ARL15, ARL6IP6, ARMC3, ASAH2, ASCL1, ATP5F1A, ATR, BACE2, BDH2, BMP3, C1QC, C1orf116, C8orf33, CALD1, CAPG, CASP6, CCL13, CCNA1, CCNB2, CD99L2, CDC37L1, CFAP45, CFHR1, CHRM3, CHRNA7, CLDND1, COL14A1, COL5A1, COL8A1, COLGALT2, COQ3, CRYAB, CYB5A, DDX10, DDX27, DEK, DHFR, DLEC1, DLX1, DTX3, DTX3L, DUSP5, ELOC, EP400, ERGIC1, ESYT3, FAM86B1, FECH, FGD4, FKBP1A, FLNC, FN1, FOXO6, FUS, FXYD6, FYB1, GABPA, GABRA1, GALR3, GANAB, GNB4, GNB5, GTF2A1, H2AC25, HECA, HES1, HMCES, HOXD12, HRAS, HSD17B8, HSD3B7, HTATIP2, ICOSLG, IL37, INTS4, IPO5, IRAK3, IRF6, ITIH3, JAG1, KAZALD1, KCTD2, KIR2DS1, KRT33A, KRT8, LAMC1, LAPTM4A, LBR, LDLR, LGALS8, LIMS1, LONP2, LRPPRC, LSM4, MAN2A1, MAP4K4, MAPKAPK2, MATK, MC5R, MCEE, METRNL, MREG, MS4A2, MTHFS, MYCL, MYO1E, NDRG1, NECTIN4, NPAT, NR1H3, NR1H4, NRG4, NRIP1, NRP2, NTRK2, NUDCD3, OASL, OPRPN, OR10AD1, OR6C4, P3H1, PAFAH1B1, PAK3, PAQR3, PCMTD2, PFKFB3, PHLPP2, PIGM, PLAT, PLK4, PMS1, POLB, POMT2, POU6F1, PPM1A, PPP2R1B, PPP2R5C, PRIM2, PRMT7, PRR4, PRSS23, PTEN, PTGER2, PTGR1, PTPRR, QRSL1, RAB31, RAB3B, RAB3GAP2, RAF1, RARB, RAX, RBM12, RBM25, RBM39, RHOJ, RPL23, RPS19, RRN3, RRS1, RYK, SAMHD1, SAR1B, SEC13, SEC63, SH3GL1, SLC16A3, SLC1A4, SLC20A1, SLC41A2, SLC7A6, SLCO5A1, SMIM26, SNAI2, SNAPC3, SNCG, SNX24, SORL1, SP110, SPCS3, SRP9, SRPK1, SSR3, STK10, STX11, STX5, STYXL1, SUPT20H, SYDE1, SYK, TAFA5, TBP, TGS1, THOC2, THUMPD3, TK2, TMED2, TMEM132A, TMEM14A, TMEM252, TMPRSS11D, TMSB4X, TNFAIP3, TNNT1, TOMM20, TRAPPC12, TRIM26, TRIM46, TRMT5, TSPYL5, TTC21A, TTYH1, UNG, UPP1, VEGFD, WBP1L, YES1, ZNF395, ZWILCH

Column: 1476-4598-12-70-S6.xlsx-c2_all_v3_1_symbols_7ARACNE_FAe-Unnamed_389
Genes (226): AAGAB, ABCC9, ACP2, ACSF2, ACSL1, ALCAM, ALDH2, AMER1, AMOTL1, ANAPC5, ANKRD46, ANXA3, AP2M1, APOH, ARCN1, ASL, ATP11B, ATP1A2, ATP8B2, AUH, BICDL2, C2, C9orf152, CARD19, CCL19, CCL21, CCNB1, CD53, CD63, CD72, CDC14A, CDKAL1, CDKN1A, CHAD, CHCHD10, CLASP2, CLDND1, CLN6, CNP, COPG1, COPS3, CPOX, CRYAA, CUBN, CXADR, CYP24A1, DFFA, DHRS11, DIAPH3, DLL4, DNPH1, DZIP1, EIF4A3, ENPP2, ERBB3, ESD, FAM161B, FAR1, FASN, FBLIM1, FBLN1, FBP2, FDPS, FEN1, FNTA, FRMD6, GCDH, GGT5, GPR183, GPSM2, GSTM2, GSTM4, GYG1, H2AZ2, HDAC5, HDAC7, HLA-DQA1, HOMER3, HRH1, ICAM1, ID4, IFIT3, IGFBP5, IL6ST, INCENP, INPP1, IPMK, ITCH, ITGAE, ITPKA, KCNE1, KCNJ2, KIR2DS2, KNSTRN, KREMEN1, LILRA2, LMNA, LONRF1, LSM14A, LUM, MACROD1, MALT1, MAMDC2, MAML2, MAP3K7, MCUB, MITF, MLPH, MOB1A, MOB3A, MUC19, MYO1B, MYOD1, NACC2, NAV3, NCALD, NDUFB3, NECAB2, NELL2, NFASC, NFAT5, NFYB, NME7, NOAZFP, NOTCH1, NPFF, NRIP1, NT5DC2, OAS3, OR8S1, OR8U8, ORC3, PAK2, PEA15, PGRMC1, PHYH, PIGA, PIGF, PKP4, PLAAT3, PLCL1, PLS3, POMGNT2, PPFIA1, PPP4C, PRDX1, PRR11, PSEN1, PTP4A2, PTPN6, PTS, RAB29, RAB4A, RAD18, RAD54B, RALA, RBBP9, RBCK1, RBPJ, RBX1, REN, RFTN1, RGS20, RILPL2, RIT1, RNF10, RPAP3, RPH3A, RPS14, RPS29, RPS6KC1, RTN3, SCN9A, SCNN1B, SERPINE1, SERTAD2, SFRP2, SHE, SLC44A1, SLC6A5, SLC7A11, SLC7A5, SPON1, SPRED2, SQOR, SRP14, STK3, STS, STXBP2, TERB1, TFAM, TFDP1, TFPI2, THUMPD3, TIMCC, TIMM17B, TIMM22, TJP2, TMEM147, TMEM160, TMEM222, TMEM258, TMEM50A, TMPO, TNRC6B, TP53, TPD52, TRIP6, TRIR, TRMT10A, TRMT10C, TSR3, TUBB2A, UBE2M, UGGT2, UNC93A, VAMP7, VPREB3, VPS35, WWTR1, XPA, YAF2, YKT6, ZNF185, ZNF280B, ZNF518B

Column: 1476-4598-12-70-S6.xlsx-c2_all_v3_1_symbols_7ARACNE_FAe-Unnamed_390
Genes (229): AATF, ABLIM1, ACTBL2, ADAM15, ADO, AGRN, AIM2, ANKRD12, ANO1, APEX1, ARHGAP1, ARHGAP10, ARLN, ATM, ATP6V1E1, ATPAF2, ATR, BLTP3A, C1QTNF7, C2CD5, C6orf132, CAMKK2, CASP1, CBLN1, CCND2, CCR2, CCR7, CCT2, CD44, CD47, CDC27, CDC42EP4, CDC7, CDKN2D, CENPU, CFAP73, CHD3, CHKA, CIBAR1, CIMAP3, CKMT2, COL5A1, CPSF6, CRISPLD2, CSRP1, CTF1, CUL7, CYC1, CYP1A2, DAPP1, DBF4, DISP1, DNMT3A, DPP7, DUSP6, EBNA1BP2, EFHD1, EGLN1, ELN, ELOVL6, EMP1, EMP3, EPHX2, EZHIP, F2RL2, FAM107B, FBN2, FHL3, FIGNL1, FMOD, FPR1, FZD2, GALNT12, GCLM, GHITM, GNAO1, GOLGA4, GORAB, GPR68, GRID2, GRIN2D, GRP, GSTA3, GSTA4, GSTP1, HEATR1, HEY1, HLA-DPA1, HMGA2, HMGCS2, HRH2, HSD17B4, HSPA8, IFI27L1, IFITM2, IGFBP2, IHH, IL33R, IL5, IMPACT, IQGAP1, IRAK1, ITGB3BP, JUN, KCNA4, KCTD12, KGD4, KIF13B, KIR3DL1, LAMB2, LAMTOR5, LEPROTL1, LIPA, LRFN5, LYL1, MAL, MAML1, MANBA, MAPK14, MATN2, MCOLN3, MDM2, MDM4, MELK, MRPL52, MX2, NCAPG, NCKAP5, NDUFA2, NEK7, NELFE, NFE2L3, NFIA, NFYB, NKD2, NR4A1, NREP, NRROS, OAF, OAS2, OR4K15, OR6S1, PANK3, PARP1, PCNA, PDGFA, PDGFRL, PIGB, PLAUR, PNO1, PNPLA3, POLDIP2, PRDX1, PRR16, PRR7, PTCH2, PTP4A2, PTPRF, PTPRG, PTTG1, PVR, RAB19, RAN, RASA2, RCN3, RECK, RELB, RFLNB, RFX5, RIGI, RIIAD1, RRAGC, RRBP1, RRM1, RRP1B, SCAMP1, SCG5, SDC2, SEC63, SEMA3B, SEMA3E, SEMA6A, SERPINA3, SERPINE1, SFTPA2, SIRT1, SLC1A1, SLC25A4, SLC28A2, SLC7A7, SMARCC1, SNX18, SORL1, SPATS2, SPEF2, SRGAP3, SRP19, SRP68, STARD10, SYNJ2BP, TAF8, TAP1, TARS2, TCIM, THOC6, TICRR, TIMELESS, TJP2, TKT, TMEM121, TMEM132E, TMEM14C, TMEM167A, TMPRSS11E, TNXB, TPM4, TRIM42, TRMT5, TRPC3, TSFM, TSPAN4, TXNL4A, UBTD2, USP32, USP46, UTP25, VEZF1, WDR26, ZFAND3

Column: 1476-4598-12-70-S6.xlsx-c2_all_v3_1_symbols_7ARACNE_FAe-Unnamed_391
Genes (226): ABLIM1, ACKR1, ACOX3, ADAP2, ADNP, AKAP1, ANKMY2, ANXA7, ARHGEF11, ASB15, ATMIN, ATP10A, ATP12A, ATP6V1H, AVP, B3GNT2, BTRC, BUB3, CA8, CABP1, CALD1, CAMK2B, CCT6B, CDKN1B, CDS1, CEP57, CEP85, CES2, CHCHD7, CKAP2, CKAP5, CLDN1, COBL, COL1A1, COL6A2, COX7A1, CPE, CPEB4, CPXM1, CREG1, CRTC2, CRYBG2, CSNK1E, CSPG5, CTSZ, CUL3, CUTA, DNAJC28, DPH5, DPM1, DTL, DUSP4, DYNLT3, DZANK1, E2F3, EBI3, ECE2, EDNRA, EHBP1L1, ELOVL7, ENPEP, ENPP1, ENTR1, ESCO2, FADD, FAM81B, FANCL, FAS, FBXO31, FCGR2B, FKBPL, GDF11, GGA1, GGPS1, GOLGA1, GOLM1, GPX3, GYS1, HCFC2, HK2, HPS1, HTR1A, ICMT, IGSF3, IL33R, IL36A, INPP4B, INTS8, ITGB7, JADE1, KCNN3, KDM6B, KHDRBS3, KIR2DL1, KIR3DL2, KLF10, KLF4, KLF8, KLHL5, KLK7, KRT23, LAMB1, LGALS2, LLGL1, LRIG1, LRPAP1, LRPPRC, LYN, MAD1L1, MAGI3, MAP2K3, MAPT, MDN1, ME3, MESP1, METTL13, MFAP4, MMP1, MOS, MTHFD2, MTHFD2L, MYCN, MYD88, MYH3, NALF1, NDUFB5, NEK7, NFATC3, NOL7, NQO1, NR4A3, NUP153, ODAD2, OGFRL1, OR6F1, PACRG, PANK1, PAPOLA, PARP9, PDCD4, PDLIM1, PER1, PHGDH, PHTF1, PINK1, PLA2G6, PLAA, PLAUR, PLCB2, PLIN2, POLA2, PPARD, PPARG, PPP1R11, PPP2R5C, PPP2R5D, PRKAR2B, PRODH2, PTCD3, PTPN22, PTX3, R3HDM4, RAD54L, RASAL2, RASSF5, RELN, RERE, RHBG, RHEB, RITA1, RNF114, RUNX1, S100P, S1PR4, SCAF11, SEPTIN1, SEPTIN8, SGCD, SH3RF1, SLC25A36, SLC28A1, SLC38A1, SLC44A4, SMC4, SNCG, SOCS3, SQSTM1, SRC, SRP54, SSBP2, ST3GAL2, STRAP, STX5, TAP2, TBC1D23, TBL1XR1, TBL2, TBX6, THNSL2, TIMM23, TMEM109, TMEM187, TMOD2, TMT1A, TNFRSF1A, TNS3, TRA2A, TRAF4, TRPC6, TUBA1A, TWIST2, UBA2, UBE2E3, UBR2, UBR5, UFM1, UPP1, VAT1, VEGFC, WDR55, WDR90, YES1, YIPF6, YWHAG, ZBTB34, ZBTB38

Column: 1476-4598-12-70-S6.xlsx-c2_all_v3_1_symbols_7ARACNE_FAe-Unnamed_392
Genes (225): ABCC4, ACO1, ACO2, ADAMTS18, ADAMTS6, ALDH1L2, AMIGO2, ANKMY2, ANKRD49, ANXA1, API5, ATG3, ATP6V1B2, BACE2, BCL11A, BIRC3, BLOC1S1, BOP1, C1orf54, CA6, CAV2, CBL, CCDC82, CCDC85B, CCND3, CCNF, CCNG1, CCNYL1, CD22, CD27, CDH15, CDK1, CFB, CHMP1B, CHPT1, CHST2, CITED1, CLDN4, CLPTM1L, COL3A1, COPS2, CPSF3, CSAD, CTSZ, CYB561D2, CYGB, CYP2E1, DBNDD1, DCK, DCTN4, DCTPP1, DDAH1, DEDD, DEK, DEXI, DGKI, DHFR, DHX36, DNASE1L1, DPYD, DRAM2, DTD1, EEF1AKMT1, EEF1B2, ELOA, ELOC, EVL, FAM163A, FASN, FASTKD4, FBLN1, FCGBP, FGD6, FIP1L1, FOXRED1, GABRA2, GADD45G, GALR2, GASK1B, GDE1, GMFG, GNG4, GPD1L, GPRASP3, GUCY1A1, GZMB, H2AC11, H2AZ1, HBA2, HEATR1, HSPB8, HTR1B, HTR3B, IFNB1, IL17RD, IL1B, IL1R2, IL2RG, INTS10, ISG15, ITM2B, KHDC4, KIF23, KLC1, KLRC1, KRT17, KRT20, LAMB1, LMF1, LOXL1, LSM5, LTBP4, LUC7L3, LY75, MAFK, MAP7, MCTS1, MDH1, MED1, MGLL, MIA2, MISP, MOSPD1, MYD88, MYEOV, NAV2, NAV3, NDC1, NELFCD, NEMP1, NFYB, NOS3, NOTCH1, NPTN, NR2F2, NSMCE3, NUFIP2, OR14K1, OR4E2, PDCD6IP, PDXK, PHF3, PIM1, PINX1, PLA2G4A, PLCD1, PLD1, PLEK2, PLPP2, PLXND1, PMM2, POP4, POU3F3, PPP2R2A, PPP2R3A, PRDX4, PRKCE, PRPF8, PTGR1, PTTG1, PURA, RAB31, RALGPS2, RFK, RPA4, RRAGC, RTTN, SAT1, SBNO2, SEC11A, SERPINH1, SERTAD2, SEZ6L, SEZ6L2, SLC10A7, SLC24A1, SLC2A3, SLC2A9, SLC34A1, SLC35A1, SLC6A12, SMARCC1, SNN, SNRNP70, SNRPD1, SOCS3, SPINT1, SRP68, ST3GAL5, STARD5, STBD1, STOM, TAX1BP1, TBC1D24, TBC1D9, TBCD, TCF19, TEAD2, TLR1, TMEM63A, TNIP1, TPMT, TRIM25, TRPM4, TRUB1, TSLIG1, TSPAN6, TUBA4A, TUBB2B, U2SURP, UBAP1, UBASH3B, USP19, UTY, VIRMA, VSNL1, XRCC2, YES1, YIPF4, ZBED3, ZBTB18, ZNF426, ZNF43, ZNF639, ZNF76

Column: 1476-4598-12-70-S6.xlsx-c2_all_v3_1_symbols_7ARACNE_FAe-Unnamed_393
Genes (224): AASS, ACSL5, ACTA2, ACYP1, ADCY6, ADGRF1, AKAP14, ALDH1L1, ALDH4A1, ANAPC5, APEX1, APOBEC3B, APOL3, ARG2, ARHGEF37, BATF3, BBX, BCAT1, BET1, BGLAP, BNIP2, BRCC3, BRIP1, CALCOCO2, CCDC60, CCN2, CCNG2, CDC14A, CDC42BPA, CDH11, CDH2, CDH6, CENPE, CEP55, CHD2, CHGB, CHL1, CHMP4C, CIAPIN1, CIB1, CIITA, CLEC4A, CLIC1, CLPX, COP1, COTL1, CSK, CTNNB1, CTSS, DEGS1, DGAT2, DMD, DNAJA4, DNAJC8, DRC4, DSE, EDEM2, EEF1E1, EGFR, EIF2A, ELL2, ELOB, ENO1, ERBB3, ETS1, EXTL3, FADS1, FARP2, FAS, FERMT2, FGFR1, FLII, GCAT, GMIP, GOLPH3, GRK3, GSC, GSPT1, H2BC11, HADHB, HCAR3, HDGFL3, HDLBP, HIF1AN, HMGA1, HNRNPA0, HNRNPC, HOMER1, HOOK1, HOXA5, HS3ST6, HTR1D, HUS1, IFI16, IKZF5, JAK3, JCHAIN, KIF21A, KLF9, KLRD1, L3MBTL4, LEAP2, LGI2, LGR4, LPCAT2, LRRC20, LTA4H, LUZP1, LYST, MADD, MAGT1, MAP3K5, MARCHF6, MARCHF8, MEAF6, MECP2, MFAP3L, MFN1, MMUT, MRPS21, MRPS31, MS4A2, MTX1, NDUFV1, NEFL, NR2F2, NTN1, NUDT12, OGA, OR10H2, OR2W3, OSBPL9, P2RY10, PACC1, PDCD11, PDS5B, PGBD5, PI3, PILRB, PLD1, PLPBP, PLXNB3, PPP1R16A, PPP2R5E, PPTC7, PRKAR1B, PRKAR2A, PRRC2A, PTDSS2, PTPN22, PTPRD, RAB9A, RAD54L, RANGAP1, RBM39, REPS2, RGS16, RHCE, RHOC, RNASET2, RNMT, RPL18A, RRP15, RSPO4, RTN4IP1, SDF4, SEC24A, SEL1L3, SERPINB5, SFMBT1, SGTB, SIN3B, SIPA1L1, SIRPA, SLC16A9, SLC24A1, SLC26A7, SMAP2, SMPD3, SNAP47, SP100, SPA17, SREK1, SRP72, SRSF10, STARD13, SUGCT, SYT12, TBC1D1, TCEAL1, TENT5A, TGFB3, TGFBI, THYN1, TLK1, TM4SF1, TMC8, TMEM41B, TMEM91, TNFAIP2, TNNT1, TPRA1, TRAPPC2L, TRIM24, TRMT6, TRMT9B, TSC2, TSPAN13, TTC31, TTF2, UAP1, UBE2A, UBL5, UHMK1, USP18, USP38, VSNL1, VWA8, YME1L1, ZNF226, ZNF277, ZNF280D, ZNF765, ZWINT

Column: 1476-4598-12-70-S6.xlsx-c2_all_v3_1_symbols_7ARACNE_FAe-Unnamed_394
Genes (225): AAGAB, ACIN1, ACOX2, ADAT1, ADCY1, ADCY2, ADGRE2, ADGRV1, ADM, AKNA, ALDH5A1, ALKBH5, ANKRD12, ARG2, ARL8B, ARRB1, ARRDC3, ASIC2, ATP11A, ATP5F1C, ATP5MC2, AUH, AURKA, AVPI1, BABAM2, BCL7A, BEND5, BMP6, BOK, BTK, C16orf46, CASP6, CCDC82, CCK, CCL5, CCNE1, CD109, CD300LG, CDC25B, CDH13, CLDN11, CLNS1A, CRHR1, CSDE1, CSF2RB, CSMD1, CUL3, CYP11A1, DCXR, DENND2D, DGKI, DLST, DNAH10, DNAJA2, DOHH, DPT, DTL, DYRK2, EGR1, ELMO2, EMP1, EPAS1, EPHA10, ERBB3, ERP29, EVC, FAH, FANCB, FCGR2B, FOXD1, FXYD6, G6PC1, GABRB2, GATA2, GBP5, GNB2, GPC4, GPNMB, GPR157, GTPBP2, GULP1, HEG1, HK2, HMGCS1, HOOK1, HOXA6, HPD, HSPA14, HTR1E, IER3IP1, IFIT3, IFITM10, IGSF1, IKBKG, IL1B, IL21R, IL34, IPO13, IRF2, IRF6, ISG15, ISG20, JRK, KATNAL2, KDM3A, KLC1, KLHL20, KLRG1, LEFTY1, LGR5, LRP1, LRP8, LYRM1, MAP4K5, MCC, MCOLN3, MED24, MEF2A, MFSD6, MIMS2, MKI67, MMGT1, MOB4, MORC3, MRPL54, MT2A, MTSS1, MUC20, MYBL2, NAA16, NCK1, NHERF1, NT5E, OR2T3, PABIR2, PADI3, PALS1, PAPOLA, PARD3B, PDXDC1, PEAK1, PEX14, PHC2, PILRB, PLCH2, PLK1, PNRC1, POLH, POLR2J, PPAN, PPP1R1A, PPWD1, PRB1, PRPSAP1, PTPN11, PTPN14, PVR, RAP1GAP2, RASD1, RASGEF1B, RASGEF1C, RICTOR, RMND5A, RPL12, RPL21, RRAS, RSPH1, S100A4, SAC3D1, SAT1, SCN7A, SCUBE2, SF3A3, SFRP1, SGPP1, SHISA2, SHISA7, SIGIRR, SIRT5, SLC16A7, SLC22A17, SLC22A5, SLC25A28, SLC30A7, SLC35F2, SLC7A1, SLC9A3, SMAD1, SPACA9, SRPRA, SSRP1, ST6GALNAC4, STAT2, STRN3, SUGP2, SYNE3, TAC1, TAF1, TAGLN2, TCF12, TFAP4, TFDP1, THRAP3, TM7SF3, TMOD1, TMOD3, TOX4, TRAPPC2L, TRUB1, TSC22D1, TSPYL5, TTC3, TYW1, UBE2F, UFL1, UGCG, VPS37B, VSIG4, WAPL, XPO4, ZAP70, ZFYVE16, ZNF277, ZNF43, ZNF664
